Gene lists read by software from the paper's tables and supplementary files (Rummagene). Names were converted to human gene symbols, whatever the organism studied; row order is not kept.

Genes (31): PLIN5, DKK2, SIRPB1, CACNA2D4, PTPRN2, CCT4, NAV3, GABRA5, NME7, MBP, RAPGEF5, LAIR2, PCSK9, PDE1C, CD200R1L, FRMD6, PHACTR3, CFAP70, CADM2, OBSCN, NACC2, ERG, TSNARE1, DPYSL2, CYP2D7, KCNAB2, STPG2, VIRMA, UPK1B, PCDHB15, CCDC181
Column: fendo-13-875180.nxml--Gene
Caption: statistically significant for 12 DMPs (11 genes) after BH correction for multiple tests ( **Table 5**)  Correlations of birth weight (z score) with differentially methylated genesCYP2D7P1PCDHB15ERGSIRPB1DKK2RAPGEF5CACNA2D4PCSK9TSNARE1CADM2KCNAB2DPYSL2NME7LOC101927292LAIR2PDE1CCCT4CD200R1LUPK1BKIAA1429MIATNBC3P1MBPNAV3PLIN5C4orf37OBSCNC1orf114NACC2PHACTR3GABRA5CFAP70PTPRN2FRMD6

Paper: PMC9204344
